Paper: PMC4470864
Gene lists read by software from the paper's tables and supplementary files (Rummagene). Names were converted to human gene symbols, whatever the organism studied; row order is not kept.

Column: nihms695070.pdf-0-Abbreviation
Genes (8): GAPDH GPI H6PD RPE RPIA SHPK TPI1 TXK
